Source: Rummagene, which extracts columns of genes from supplementary tables. Genes are given as human symbols even where the study used another organism, and not in the table's order.

Genes (12): BAG1, CALR, CANX, HSP90AA1, HSP90AB1, HSPA1A, HSPA5, PDIA3, PSMD2, RAD23B, STUB1, VCP
Column: pone.0256640.s011.xlsx-PDB_IDs-Table_S2_PDB_IDs_used_in_in_silico_analysis
Caption: a resolution higher than 2.0 Å for the BAG domain (residues 131–211) were used (**S2 Table**)  Computational predictions for BAG and UbL domains of Bag-1.(XLSX)  Click here for additional data file

Genes (18): ACTB, ACTG2, BAG1, EEF1A1, GAPDH, HSP90AA1, HSP90AB1, HSPA1A, POTEF, RPS3, TCP1, TUBA1A, TUBA3C, TUBA8, TUBB, TUBB2A, TUBB3, TUBB4A
Column: pone.0256640.s013.xlsx-Bag-1S_1-Unnamed_1
Caption: to in-gel tryptic digestion, and the resulting peptides were identified by LC-MS/MS (Fig 2A, **S4 Table**)  List of proteins identified in the BN-PAGE gel.(XLSX)  Click here for additional data file

Genes (45): ACTB, ACTG2, BAG1, CA2, CAND1, CCT2, CCT4, CLTC, EEF1A1, EEF2, EIF3A, ENO1, GAPDH, HDLBP, HNRNPA1, HNRNPC, HNRNPU, HSP90AA1, HSP90AB1, HSPA1A, HSPA8, IMPDH2, IQGAP1, LDHA, LDHB, MDH2, PKM, POTEF, PSMC6, RACK1, RAN, RPL7, RPS2, RPS3, RPS8, RPSA, TCP1, TUBA1A, TUBA3C, TUBA8, TUBB, TUBB2A, TUBB3, TUBB4A, TUBB6
Column: pone.0256640.s013.xlsx-Bag-1S_2-Unnamed_1
Caption: to in-gel tryptic digestion, and the resulting peptides were identified by LC-MS/MS (Fig 2A, **S4 Table**)  List of proteins identified in the BN-PAGE gel.(XLSX)  Click here for additional data file

Genes (96): AARS1, ACLY, ACTB, ACTG2, ACTN1, ACTN2, ACTN4, ATIC, ATP5F1A, BAG1, CANX, CAP1, CCT2, CCT3, CCT4, CCT6A, CCT8, CKB, CSE1L, DDB1, DHX9, DIS3, EEF1A1, EEF2, EFTUD2, EIF3B, EIF3CL, EIF4A1, ENO1, ESYT1, GANAB, GAPDH, HARS1, HNRNPU, HSP90AA1, HSP90AB1, HSP90B1, HSPA1A, HSPA2, HSPA4, HSPA4L, HSPA5, HSPA8, HSPD1, HSPH1, ILF2, ILF3, IPO5, IPO9, KPNB1, LDHA, LDHB, LONP1, MCM2, MCM3, MDH2, MTHFD1, NASP, NPEPPS, NUCLEOLIN, PITRM1, PKM, POTEF, PSMC2, PSMC3, PSMC4, PSMD1, PSMD3, PTBP1, RACK1, RAN, RPL3, RPL5, RPS3, SF3B3, SHMT2, SND1, SRRT, TCP1, TKT, TRAP1, TRIM28, TUBA1A, TUBA3C, TUBA8, TUBB, TUBB2A, TUBB3, TUBB4B, UBA1, UPF1, USP5, VCL, VCP, XPO1, YBX1
Column: pone.0256640.s013.xlsx-Bag-1S_3-Unnamed_1
Caption: to in-gel tryptic digestion, and the resulting peptides were identified by LC-MS/MS (Fig 2A, **S4 Table**)  List of proteins identified in the BN-PAGE gel.(XLSX)  Click here for additional data file

Genes (111): AARS1, ACAT1, ACLY, ACO1, ACO2, ACTB, ACTG2, ACTN1, ACTN4, ALDOA, ATP5F1A, BAG1, CA2, CANX, CCT2, CCT3, CCT4, CCT6A, CCT7, CCT8, CKB, COPB2, CSDE1, CSE1L, DCTN2, DDB1, DDX1, DDX39B, DHX15, DLD, EEF1A1, EEF1G, EEF2, EFTUD2, EIF3G, EIF4A1, EIF4A2, ENO1, EZR, GANAB, GAPDH, GART, HADHA, HAT1, HNRNPC, HNRNPH1, HNRNPM, HNRNPU, HNRNPUL2, HPRT1, HSP90AA1, HSP90AB1, HSP90B1, HSPA1A, HSPA2, HSPA4, HSPA4L, HSPA5, HSPA8, HSPD1, HSPH1, ILF2, ILF3, KHSRP, KPNB1, LDHA, LDHB, MCM4, MCM6, MDH2, MSN, NACA, NPEPPS, NUCLEOLIN, PAICS, PCNA, PDCD6IP, PDIA4, PGAM1, PKM, POTEF, POTEI, PSMC6, PSMD1, PSMD2, PYGL, RACK1, RAN, RBBP7, RDX, RPS3, RPSA, RRM1, SFPQ, SND1, SOD2, SSBP1, TARS1, TCP1, TNPO1, TRAP1, TUBA3C, TUBA8, TUBB, TUBB2A, TUBB3, TUBB4A, VCP, VPS35, XRCC5, YBX1
Column: pone.0256640.s013.xlsx-Bag-1S_4-Unnamed_1
Caption: to in-gel tryptic digestion, and the resulting peptides were identified by LC-MS/MS (Fig 2A, **S4 Table**)  List of proteins identified in the BN-PAGE gel.(XLSX)  Click here for additional data file

Genes (72): ACTB, ACTG2, AIFM1, ALDOA, ANXA6, APEH, ATIC, BAG1, CCT2, CCT3, CCT4, CCT5, CCT6A, CCT7, CCT8, CKB, CTPS1, DDX5, EEF1A1, EIF3D, EIF3L, EIF4A1, ENO1, FKBP10, FKBP4, GAPDH, GMPS, GPI, HNRNPR, HNRNPU, HSP90AA1, HSPA1A, HSPA2, HSPA5, HSPA6, HSPA8, HSPA9, HSPD1, LCP1, LDHA, LDHB, LRRC47, LTA4H, MDH2, NACA, NPM1, NUCLEOLIN, PAK2, PKM, PLS1, PLS3, POTEF, PPP2R1A, PRDX1, PREP, PRMT5, PSMD3, PTBP1, RPS3, RPSA, SNRNP70, SSBP1, STIP1, SYNCRIP, TCP1, TKT, TRAP1, TUBB, XPNPEP1, XRCC6, YBX1, YBX3
Column: pone.0256640.s013.xlsx-Bag-1S_5-Unnamed_1
Caption: to in-gel tryptic digestion, and the resulting peptides were identified by LC-MS/MS (Fig 2A, **S4 Table**)  List of proteins identified in the BN-PAGE gel.(XLSX)  Click here for additional data file

Genes (130): ACTB, ACTG2, AIFM1, ALDOA, API5, ATIC, ATP5F1A, ATP5F1B, BAG1, CA2, CACYBP, CALR, CAP1, CCT2, CCT3, CCT4, CCT5, CCT6A, CCT6B, CCT7, CCT8, CKB, DARS1, DDX39A, DDX39B, DDX5, DNAJC7, EEF1A1, EEF1A2, EEF1G, EIF3L, EIF4A1, ENO1, ERO1A, FKBP4, FKBP5, GAPDH, GLUD1, GPI, HNRNPA1, HNRNPK, HNRNPL, HNRNPR, HNRNPU, HSPA1A, HSPA2, HSPA5, HSPA8, HSPB1, HSPD1, ILF2, IMPDH2, KPNA2, KPNA6, LCP1, LDHA, LDHB, LDHC, LTA4H, MDH1, MDH2, ME2, NACA, NAE1, NAP1L1, NAP1L4, NARS1, NASP, NONO, NUCLEOLIN, P4HB, PA2G4, PABPC1, PCNA, PDCD4, PDE12, PDIA3, PDIA6, PGAM1, PGK1, PGM1, PHGDH, PKM, PLIN3, PLS1, PLS3, PNP, POTEF, PPM1F, PPP2R1A, PPP2R1B, PPP5C, PRPF19, PSMC1, PSMC3, PSMC4, PSMD12, PSMD4, PTBP1, PUF60, RACK1, RAD23B, RAN, RPA1, RPN2, RPS3, RPS5, RTCB, RUVBL1, SDHA, SF3A3, SHMT2, SNX2, SSB, SSBP1, ST13, STIP1, SYNCRIP, TBCE, TCP1, TFG, TKT, TUBB, U2AF2, UBQLN1, WDR1, YARS1, YBX1, YBX3, YWHAG
Column: pone.0256640.s013.xlsx-Bag-1S_6-Unnamed_1
Caption: to in-gel tryptic digestion, and the resulting peptides were identified by LC-MS/MS (Fig 2A, **S4 Table**)  List of proteins identified in the BN-PAGE gel.(XLSX)  Click here for additional data file

Genes (167): ACAT1, ACTB, ACTG2, ACTR1A, ACTR1B, ADSL, AHCY, ALDH2, ALDH7A1, ALDH9A1, ALDOA, ANXA7, ATP5F1A, ATP5F1B, ATP6V1B2, BAG1, CA2, CALR, CCT2, CCT3, CCT4, CCT6A, CCT7, CCT8, CDC37, CKB, CKMT1A, CNDP2, CPNE1, CPNE3, CS, CSNK2A1, CSNK2A2, DARS1, DCTN2, DDOST, DDX39A, DDX39B, DLST, EEF1A1, EEF1A2, EEF1G, EIF3E, EIF3F, EIF3G, EIF3M, EIF4A1, EIF4A2, EIF4A3, ENO1, ENO2, ENO3, ERP44, ETF1, FH, FKBP4, G6PD, GAPDH, GDI1, GDI2, GOT1, GOT2, GPI, GSS, GSTP1, HADHB, HNRNPA1, HNRNPA2B1, HNRNPA3, HNRNPAB, HNRNPC, HNRNPCL4, HNRNPD, HNRNPF, HNRNPH1, HNRNPH2, HNRNPK, HNRNPL, HPRT1, HSD17B10, HSPA1A, HSPA8, HSPD1, IDH1, ILF2, KPNA2, LAP3, LDHA, LDHB, MAPK1, MAPK3, MAT2A, MDH1, MDH2, NACA, NAP1L1, NAP1L4, NPM1, NUCLEOLIN, NUDC, OAT, OLA1, P4HB, PA2G4, PAICS, PDIA3, PDIA6, PDXK, PGAM1, PGD, PGK1, PGK2, PHGDH, PKM, POTEF, PPP1R7, PPP2R1A, PRDX1, PRDX6, PRKAR2A, PRPF19, PSMC1, PSMC2, PSMC3, PSMC4, PSMC5, PSMC6, PSMD11, PSMD12, PSMD6, PSMD7, PTBP1, RBBP4, RBBP7, RPA1, RPN2, RPS3A, RPS5, RPSA, RTCB, RUVBL1, RUVBL2, SERPINH1, SHMT2, SSB, SSBP1, ST13, SYNCRIP, TCP1, TPI1, TUBA1A, TUBA3C, TUBA4A, TUBA8, TUBB, TUBB1, TUBB2A, TUBB3, TUFM, TXNDC5, U2AF2, UGDH, UQCRC2, VAT1, VIM, WARS1, YWHAZ
Column: pone.0256640.s013.xlsx-Bag-1S_7-Unnamed_1
Caption: to in-gel tryptic digestion, and the resulting peptides were identified by LC-MS/MS (Fig 2A, **S4 Table**)  List of proteins identified in the BN-PAGE gel.(XLSX)  Click here for additional data file

Genes (19): ACTB, ACTG2, ANXA1, BAG1, CAD, CALML5, CLTC, DSG1, FABP5, GAPDH, HSPA1A, HSPA8, HSPB1, JUP, LGALS7, POTEE, S100A8, S100A9, TUBA1B
Column: pone.0256640.s013.xlsx-Bag-1M_1-Unnamed_1
Caption: to in-gel tryptic digestion, and the resulting peptides were identified by LC-MS/MS (Fig 2A, **S4 Table**)  List of proteins identified in the BN-PAGE gel.(XLSX)  Click here for additional data file

Genes (9): BAG1, EEF2, HSP90AA1, HSP90AB1, HSPA1A, KPNB1, PSMD1, PSMD2, VCP
Column: pone.0256640.s013.xlsx-Bag-1M_2-Unnamed_1
Caption: to in-gel tryptic digestion, and the resulting peptides were identified by LC-MS/MS (Fig 2A, **S4 Table**)  List of proteins identified in the BN-PAGE gel.(XLSX)  Click here for additional data file

Genes (65): ACTB, ACTG2, ALDH18A1, ALDOA, ANXA6, APEH, ATIC, ATP6V1A, BAG1, CCT2, CCT3, CCT4, CCT5, CCT7, CCT8, CKB, CTPS1, EEF1A1, EIF3D, EIF3L, EIF4A1, ENO1, GAPDH, GMPS, GPI, HNRNPR, HNRNPU, HSP90AB1, HSPA1A, HSPA2, HSPA5, HSPA6, HSPA8, HSPA9, HSPD1, KIFBP, LDHA, LDHB, LRRC47, MDH2, NUCLEOLIN, PDIA4, PKM, PLS1, PLS3, PPP2R1A, PREP, PRMT5, PSMD3, RARS1, RPN1, RPS3, SEC23A, STIP1, SYNCRIP, TCP1, TKT, TRAP1, TTLL12, TUBA1B, TUBB, TUBB2A, XPNPEP1, XRCC6, YBX3
Column: pone.0256640.s013.xlsx-Bag-1M_3-Unnamed_1
Caption: to in-gel tryptic digestion, and the resulting peptides were identified by LC-MS/MS (Fig 2A, **S4 Table**)  List of proteins identified in the BN-PAGE gel.(XLSX)  Click here for additional data file

Genes (114): ACTB, ASNS, ATIC, ATP5F1A, BAG1, CA2, CALR, CAP1, CCT2, CCT3, CCT4, CCT5, CCT6A, CCT6B, CCT7, CCT8, CKB, CPOX, DDX39B, DDX5, DDX6, DLAT, DNAJC7, EEF1A1, EEF1A2, EHD1, EIF3L, EIF5, ENO1, ERO1A, FASTKD4, FKBP4, GAPDH, GLUD1, GPI, GPS1, HDAC2, HNRNPK, HNRNPL, HSPA1A, HSPA2, HSPA5, HSPA8, HSPD1, IMPDH2, KPNA2, KPNA6, LCP1, LDHA, LDHB, LTA4H, MCCC2, MDH1, MDH2, ME2, NACA, NAE1, NAMPT, NAP1L1, NAP1L4, NARS1, NUCLEOLIN, OXCT1, P4HB, PABPC1, PDCD4, PDIA3, PEPD, PGAM1, PGM1, PHGDH, PKM, PLIN3, PLS1, PLS3, PNP, PPP2R1A, PPP2R1B, PPP5C, PSMC1, PSMC3, PSMC4, PSMD12, PSMD14, PSMD4, PTBP1, RACK1, RAD23B, RAN, RNPEP, RPA1, RPN1, RPN2, RPS3, RPS5, RTCB, RUVBL1, SF3A3, SHMT2, SNX2, STIP1, SYNCRIP, TCP1, TFG, TKT, TUBA8, TUBB, TUBB2A, TUBB3, U2AF2, UBQLN1, WDR1, YARS1, YBX1
Column: pone.0256640.s013.xlsx-Bag-1M_4-Unnamed_1
Caption: to in-gel tryptic digestion, and the resulting peptides were identified by LC-MS/MS (Fig 2A, **S4 Table**)  List of proteins identified in the BN-PAGE gel.(XLSX)  Click here for additional data file

Genes (158): ACAA2, ACADM, ACAT1, ACOT1, ACTB, ACTG2, ACTR1A, ACTR1B, ACTR3, ADSL, AHCY, ALDH1B1, ALDH2, ALDH7A1, ALDH9A1, ALDOA, ANXA7, ATP5F1B, ATP6V1B2, BAG1, BZW1, CA2, CALR, CCT2, CCT4, CCT6A, CCT8, CDC37, CKB, CKMT1A, CNDP2, CPNE1, CPNE3, CS, CSNK2A1, DARS1, DCTN2, DDOST, DDX39A, DDX39B, DLST, DNAJA1, EEF1A1, EEF1A2, EEF1G, EIF3E, EIF3F, EIF3G, EIF3M, EIF4A1, EIF4A2, EIF4A3, ENO1, ENO2, ERP44, ETF1, FH, G6PD, GAPDH, GDI1, GDI2, GOT2, GRSF1, GSS, HADHB, HAT1, HNRNPD, HNRNPF, HNRNPH1, HNRNPK, HSD17B10, HSPB1, IDH1, IDH2, ILF2, KPNA2, LAP3, LDHA, LDHB, MAPK1, MAPK3, MAT2A, MDH1, MDH2, MRI1, NAE1, NAP1L1, NPM1, NSDHL, NT5DC1, NUCLEOLIN, NUDC, OAT, OLA1, OXCT1, P4HB, PA2G4, PAICS, PCNA, PDIA6, PDXK, PGAM1, PGD, PGK1, PHGDH, PKM, PMPCB, POTEF, PPP1R7, PPP2R2A, PRDX1, PRDX6, PRKAR2A, PSMC1, PSMC2, PSMC3, PSMC4, PSMC5, PSMC6, PSMD11, PSMD12, PSMD6, PSMD7, RAN, RBBP4, RBBP7, RPS3A, RPS5, RPSA, RUVBL1, RUVBL2, SERPINH1, SHMT2, SSB, ST13, TCP1, TPI1, TUBA1A, TUBA1C, TUBA3C, TUBA4A, TUBA8, TUBAL3, TUBB, TUBB1, TUBB2A, TUBB3, TUBB4A, TUBB6, TUFM, TXNDC5, UBA3, UGDH, UMPS, USP14, VAT1, WARS1, YWHAZ
Column: pone.0256640.s013.xlsx-Bag-1M_5-Unnamed_1
Caption: to in-gel tryptic digestion, and the resulting peptides were identified by LC-MS/MS (Fig 2A, **S4 Table**)  List of proteins identified in the BN-PAGE gel.(XLSX)  Click here for additional data file

Genes (9): BAG1, CAD, CLTCL1, EIF3A, EPRS1, HSP90AB1, HSPA1A, HSPA8, IQGAP1
Column: pone.0256640.s013.xlsx-Bag-1L_1-Unnamed_1
Caption: to in-gel tryptic digestion, and the resulting peptides were identified by LC-MS/MS (Fig 2A, **S4 Table**)  List of proteins identified in the BN-PAGE gel.(XLSX)  Click here for additional data file

Genes (62): AARS1, ACLY, ACTB, ACTN1, ACTN4, BAG1, CAND1, CAP1, CSE1L, DHX9, DIS3, EEF1A1, EEF2, EFTUD2, EIF3B, EIF3CL, ESYT1, GANAB, GAPDH, HARS1, HNRNPU, HSP90AA1, HSP90AB1, HSP90B1, HSPA1A, HSPA2, HSPA4, HSPA8, HSPH1, IPO4, IPO5, IPO7, IPO9, LARS1, MCM2, MCM3, MTHFD1, NASP, PITRM1, PKM, PSMD1, RPL3, RPL4, RPL6, SF3B3, SHMT2, SND1, SRRT, SUPT16H, TKT, TRIM28, TUBA3C, TUBA8, TUBB, TUBB2A, TUBB3, TUBB4B, UBA1, USP5, VCL, VCP, XPO1
Column: pone.0256640.s013.xlsx-Bag-1L_2-Unnamed_1
Caption: to in-gel tryptic digestion, and the resulting peptides were identified by LC-MS/MS (Fig 2A, **S4 Table**)  List of proteins identified in the BN-PAGE gel.(XLSX)  Click here for additional data file

Genes (91): AARS1, ACLY, ACO1, ACO2, ACTB, ACTN1, ACTN4, AP1B1, AP1G1, ATP1A1, BAG1, CANX, CCT2, CKB, COPB1, COPB2, COPG2, CSDE1, CSE1L, DDB1, DDX1, DHX15, DLD, EEF1A1, EEF2, EFTUD2, ENO1, EZR, GANAB, GAPDH, GART, GSN, HNRNPU, HNRNPUL2, HSP90AA1, HSP90AB1, HSP90B1, HSPA1A, HSPA2, HSPA4, HSPA4L, HSPA5, HSPA6, HSPA8, HSPD1, HSPH1, ILF3, KHSRP, KPNB1, LDHA, LDHB, MCM4, MCM6, MDH2, MTHFD1, NPEPPS, NSUN2, NUCLEOLIN, OSBP, PDCD6IP, PDIA4, PKM, POTEF, PSMD1, PSMD2, PUS7, PYGB, PYGL, PYGM, RACK1, RDX, RPL3, RPL4, RPL6, RPS3, RRM1, SND1, SSRP1, TNPO1, TRAP1, TRIM28, TUBA8, TUBB, TUBB2A, TUBB4B, UBA1, VCP, VPS35, XPOT, XRCC5, XRN2
Column: pone.0256640.s013.xlsx-Bag-1L_3-Unnamed_1
Caption: to in-gel tryptic digestion, and the resulting peptides were identified by LC-MS/MS (Fig 2A, **S4 Table**)  List of proteins identified in the BN-PAGE gel.(XLSX)  Click here for additional data file

Genes (63): ACTB, AIFM1, ALDH18A1, ANXA6, APEH, ATIC, BAG1, CCT2, CCT3, CCT4, CCT5, CCT7, CKB, CTPS1, CTPS2, DDX17, DDX3X, DDX5, EEF1A1, EIF3D, EIF3L, ENO1, GAPDH, GMPS, HNRNPR, HSP90AB1, HSPA1A, HSPA1L, HSPA2, HSPA5, HSPA8, HSPA9, HSPD1, LCP1, LDHA, LDHB, LRRC47, MDH2, NUCLEOLIN, PKM, PLS1, PLS3, POTEE, PREP, PRMT5, PSMD3, RARS1, RPL3, RPL5, RPN1, SEC23A, SEC23B, STIP1, SYNCRIP, TCP1, TKT, TRAP1, TTLL12, TUBA1B, TUBA8, TUBB, XRCC6, YBX3
Column: pone.0256640.s013.xlsx-Bag-1L_4-Unnamed_1
Caption: to in-gel tryptic digestion, and the resulting peptides were identified by LC-MS/MS (Fig 2A, **S4 Table**)  List of proteins identified in the BN-PAGE gel.(XLSX)  Click here for additional data file

Genes (101): ACTB, ACTG2, ALB, ANXA1, ASNS, ATIC, ATP5F1A, BAG1, CA2, CALR, CCT2, CCT3, CCT4, CCT5, CCT6A, CCT6B, CCT7, CCT8, CKB, DDX39A, DDX39B, DDX5, DDX6, EEF1A1, EEF1A2, EIF3L, ENO1, FKBP4, GAPDH, GDI1, GLUD1, GPI, HNRNPK, HNRNPL, HSPA1A, HSPA2, HSPA5, HSPA8, HSPB1, HSPD1, IMPDH2, KPNA2, LCP1, LDHA, LDHB, LTA4H, MDH2, ME2, NACA, NAMPT, NAP1L1, NAP1L4, NARS1, NONO, NUCLEOLIN, P4HB, PDCD4, PDE12, PDIA3, PEPD, PGM1, PHGDH, PKM, PLIN3, PLS1, PLS3, POTEF, PPP2R1A, PSMC1, PSMC4, PTBP1, PUF60, RACK1, RAD23B, RAN, RNPEP, RPA1, RPN1, RPN2, RPS3, RTCB, S100A8, S100A9, SERBP1, SF3A3, SHMT2, SSB, STIP1, SYNCRIP, TCP1, TKT, TUBB, TUBB4A, U2AF2, UBQLN1, UGDH, WDR1, YARS1, YBX1, YWHAZ, ZG16B
Column: pone.0256640.s013.xlsx-Bag-1L_5-Unnamed_1
Caption: to in-gel tryptic digestion, and the resulting peptides were identified by LC-MS/MS (Fig 2A, **S4 Table**)  List of proteins identified in the BN-PAGE gel.(XLSX)  Click here for additional data file

Genes (126): ACAT1, ACTB, ACTG2, ACTR1A, ACTR3, ADSL, AHCY, ALDH7A1, ALDOA, ATP5F1B, ATP6V1B2, BAG1, CA2, CALR, CCT2, CCT4, CCT6A, CCT8, CKB, CKMT1A, CNDP2, CPNE3, CS, CSNK2A1, DARS1, DCTN2, DDOST, DDX39A, DDX39B, DLST, EEF1A1, EEF1A2, EEF1G, EIF3E, EIF3F, EIF3G, EIF3M, EIF4A1, EIF4A2, EIF4A3, ENO1, ENO2, ERP44, ETF1, FH, G6PD, GAPDH, GDI1, GDI2, GOT2, GSS, HADHB, HAT1, HNRNPA2B1, HNRNPA3, HNRNPAB, HNRNPC, HNRNPD, HNRNPF, HNRNPH1, HNRNPH2, HNRNPK, HSPB1, IDH1, ILF2, LAP3, LDHA, LDHB, MAPK1, MAPK3, MDH1, NAP1L1, NPM1, NUCLEOLIN, NUDC, OAT, OLA1, P4HB, PA2G4, PAICS, PDIA6, PGD, PGK1, PHGDH, PKM, POTEF, PRDX1, PRDX6, PSMC2, PSMC3, PSMC4, PSMC5, PSMC6, PSMD11, PSMD12, PSMD6, PSMD7, RBBP4, RBBP7, RPL5, RPN2, RPS2, RPS3, RPS3A, RPS5, RPSA, RUVBL1, RUVBL2, SERPINH1, SHMT2, SSB, TCP1, TUBA1A, TUBA3C, TUBA4A, TUBA8, TUBB, TUBB1, TUBB2A, TUBB3, TUBB4A, TUBB6, TUFM, UGDH, VAT1, WARS1
Column: pone.0256640.s013.xlsx-Bag-1L_6-Unnamed_1
Caption: to in-gel tryptic digestion, and the resulting peptides were identified by LC-MS/MS (Fig 2A, **S4 Table**)  List of proteins identified in the BN-PAGE gel.(XLSX)  Click here for additional data file

Genes (304): ACAT1, ACTB, ACTBL2, ACTC1, ACTG2, AIFM1, AK2, AKR1B1, ALDH2, ALDOA, ALYREF, ANXA5, ARF4, ARHGDIA, ATP1A1, ATP5F1A, ATP5F1B, ATP5PO, BAG1, BTF3, C1QBP, C8orf33, CA2, CALM1, CALR, CANX, CCT2, CCT3, CCT4, CCT5, CCT6A, CCT7, CFL1, CFL2, CKB, CKMT1A, CLPP, COMT, COPE, CPNE3, CS, CUTA, CYB5R3, DAZAP1, DDX1, DDX17, DDX21, DDX39B, DDX5, DHX15, DHX9, DLD, ECHS1, EEF1A1, EEF1A2, EEF1G, EEF2, EIF4A1, EIF4A3, EIF5A, ELAVL1, ENO1, ENO2, ERH, ERP29, ETFA, GANAB, GAPDH, GNB2, GPI, GSTP1, H1-4, H2BC12, H4C1, HADH, HADHA, HADHB, HNRNPA1, HNRNPA2B1, HNRNPA3, HNRNPAB, HNRNPC, HNRNPD, HNRNPDL, HNRNPF, HNRNPH1, HNRNPH2, HNRNPH3, HNRNPK, HNRNPL, HNRNPM, HNRNPR, HNRNPU, HPRT1, HSD17B10, HSD17B4, HSP90AA1, HSP90AB1, HSP90B1, HSPA1A, HSPA1L, HSPA2, HSPA5, HSPA6, HSPA8, HSPA9, HSPB1, HSPD1, HSPE1, IGF2BP1, IGLL5, ILF2, ILF3, IMPDH2, ISOC2, KHSRP, KPNA2, KPNB1, KRT1, KRT10, KRT13, KRT14, KRT17, KRT18, KRT19, KRT2, KRT4, KRT8, KRT9, LDHA, LDHB, MAPRE1, MATR3, MDH1, MDH2, MIF, MRPS2, MRPS6, MTHFD1, MTRF1L, NAP1L1, NELFE, NME1, NME2, NONO, NPM1, NUCLEOLIN, NUDT21, OAT, OLA1, PA2G4, PABPC1, PABPC4, PAICS, PARK7, PARP1, PCBP1, PCBP2, PCBP3, PCMT1, PCNA, PDHA1, PDHB, PDIA3, PDIA4, PDIA6, PEBP1, PFN1, PGAM1, PGAM4, PGK1, PGRMC1, PHB1, PHGDH, PKM, PLS3, POTEE, POTEF, PPA1, PPIA, PPP2CB, PPP2R1A, PRDX1, PRDX2, PRDX3, PRDX5, PRDX6, PRPS1, PSMB6, PSMD2, PTBP1, PTGES3, RAB33B, RACK1, RALGAPA2, RAN, RANBP1, RBBP4, RBBP7, RBMX, RBMXL1, RPL10, RPL10A, RPL11, RPL12, RPL15, RPL17, RPL18, RPL19, RPL21, RPL22, RPL23, RPL23A, RPL26, RPL27, RPL28, RPL3, RPL30, RPL32, RPL34, RPL37A, RPL4, RPL5, RPL6, RPL7, RPL7A, RPL8, RPL9, RPLP0, RPLP1, RPLP2, RPN1, RPN2, RPS11, RPS13, RPS14, RPS15, RPS15A, RPS17, RPS2, RPS23, RPS26, RPS3, RPS3A, RPS4X, RPS5, RPS6, RPS7, RPS8, RPSA, RTL4, S100A13, SERPINH1, SF3B3, SHMT2, SLC25A4, SLC25A5, SND1, SNRPD1, SNRPD3, SNRPE, SOD1, SREK1, SRP14, SRSF1, SRSF3, SRSF9, SSB, STOML2, SYNCRIP, TAGLN2, TARDBP, TCP1, TDRD6, TKT, TPI1, TRA2B, TRAP1, TRIM28, TUBA1A, TUBA1B, TUBA1C, TUBA3C, TUBA4A, TUBA8, TUBB, TUBB2A, TUBB4A, TUBB4B, TUBB6, TUFM, U2AF2, UBA1, UCHL1, VCP, VIM, WDR77, XRCC5, XRCC6, YWHAB, YWHAE, YWHAG, YWHAQ, YWHAZ
Column: pone.0256640.s014.xlsx-Interactome_of_R161D-Unnamed_1
Caption: mutants to quantify the relative changes in protein abundances between wild-type and mutant interactomes (**S5 Table**)  List of proteins identified in mutant Bag-1 interactomes relative to Bag-1S interactome.(XLSX)  Click here for additional data file

Paper: PMC8384158 (part 1 of 2)
